Paper: PMC6072461
Source: Rummagene, which extracts columns of genes from supplementary tables. Genes are given as human symbols even where the study used another organism, and not in the table's order.

Column: NIHMS929905-supplement-Table_3.csv--Target_gene_symbol
Caption: CDK6 and MYC as well as 15 genes whose activation produced less significant phenotypes (**Supplemental Table 3**)  Extended Table 3Arrayed validation of 20 candidate genes from primary CRISPRa screen are shown. Each gene was targeted by three separate sgRNAs and six non-target control sgRNAs (sgNTC) were included. Enrichment values (2τ) are shown for each sgRNA separately in the presence and absence of imatinib on days 7, 11 and 15. Values are means from three replicates with s.e.m
Genes (17): ABCB1, ABCG2, BBX, CCND3, CDK6, CSF1R, GAB1, GAB2, MYC, NOL4L, PDGFRB, SLC47A1, SLC4A7, SLC6A14, SLC7A3, SPRED2, ZC3HAV1

Column: NIHMS929905-supplement-Table_5.csv--Gene_symbol
Caption: 174 sgRNAs and knockout sgRNAs targeting 1,327 genes (8 sgRNAs/gene for a total of 11,**5**)  Extended Table 5Nucleotide sequences for sgRNAs used in the SaCas9 nuclease (knockout) position of the orthogonal library are shown
Genes (1322): AAMDC, AAMP, ABCA1, ABCA2, ABCB1, ABCC1, ABCC5, ABCD3, ABCF1, ABCF3, ABCG2, ABHD10, ABHD13, ABHD14A, ABHD18, ABI1, ABI2, ABL1, ABL2, ACACA, ACAD8, ACAD9, ACAP2, ACCS, ACP1, ACSL4, ACSL5, ACSL6, ACTB, ADARB1, ADAT2, ADCY7, ADGRD1, ADORA2B, AFDN, AFF1, AFG2A, AHCYL2, AHNAK, AK6, AKIP1, AKIRIN1, AKR7A2, AKT1, AKT2, ALAS2, ALDH3B1, ALYREF, AMBRA1, ANGPTL4, ANGPTL6, ANK1, ANKLE2, ANKMY2, ANKRD10, ANKRD11, ANKRD27, ANP32A, ANTKMT, ANXA2R, APC, APLF, APOBEC3D, APOC1, APOE, ARAF, ARF1, ARF4, ARF5, ARG2, ARHGAP45, ARHGAP6, ARHGEF25, ARHGEF3, ARID1A, ARID3A, ARID3B, ARID5B, ARL16, ARL4D, ARL6, ARPC2, ARRB1, ARRB2, ARRDC3, ARV1, ASF1A, ASTN2, ATF2, ATF4, ATG13, ATG9B, ATM, ATP1A1, ATP2B4, ATP5F1A, ATP5PD, ATP6V1E1, ATP6V1H, ATP8B3, ATP9B, ATXN1L, AXL, B3GALT6, B4GALT4, B9D1, BAD, BAHCC1, BANP, BAP1, BAZ2A, BBC3, BBIP1, BBS4, BBX, BCAP29, BCAR1, BCAT1, BCL11A, BCL2L1, BCR, BHLHE40, BIRC2, BLTP3B, BMAL1, BMP2K, BMPR2, BORA, BPGM, BRAF, BRAP, BRCA1, BSG, BST2, BTG2, BUB1B, C11orf68, C12orf60, C19orf44, C19orf47, C1orf50, C20orf203, CAB39, CACNA1F, CACNA2D2, CACNA2D4, CACNB3, CACNB4, CACYBP, CALM1, CALM2, CALM3, CAPN1, CAPN15, CAPRIN2, CAPZA1, CARHSP1, CARS1, CASP3, CASP8, CASP9, CASS4, CASZ1, CAT, CBFA2T3, CBL, CBLB, CBX6, CCAR1, CCDC134, CCDC137, CCDC150, CCDC174, CCDC59, CCDC92, CCND3, CCNE1, CCNE2, CCNG1, CCNH, CCNT1, CCNT2, CCPG1, CCR6, CD22, CD53, CD58, CD59, CD63, CD7, CDAN1, CDC25B, CDC42, CDC42SE1, CDK1, CDK11B, CDK17, CDK2, CDK4, CDK6, CDKN1B, CDKN2C, CEBPA, CEBPD, CEMIP2, CEP44, CFL2, CHAF1A, CHCHD7, CHKA, CHMP1A, CHUK, CIAO2A, CISH, CLCN2, CLCN5, CLDN15, CLK2, CLK4, CLPTM1L, CMC1, CMIP, CMPK2, CNN1, CNNM4, CNOT1, CNPY4, CNST, COA8, COMMD4, COPB2, COPS7B, COQ10A, COQ6, COQ7, CPAMD8, CPD, CPEB4, CPPED1, CPQ, CPSF2, CPT1C, CRACR2A, CREB1, CREB3, CREB3L2, CREB3L4, CREBBP, CREBZF, CREM, CRK, CRKL, CROCC, CSF1R, CSNK1D, CSNK2A2, CSRNP1, CTDP1, CTDSP2, CTNNB1, CTPS1, CYB5R3, CYBRD1, D2HGDH, DAPK2, DAXX, DBI, DBN1, DCTN1, DCTN5, DCUN1D5, DDB1, DDIT3, DDIT4, DDR1, DDX21, DDX39A, DDX5, DDX51, DDX55, DESI1, DGAT2, DGKA, DHRS4L2, DIAPH1, DIDO1, DMAC2L, DMBX1, DMGDH, DNAAF9, DNAJA1, DNAJB1, DNMT3A, DNTTIP1, DOCK9, DOK1, DPM3, DPY19L3, DRAP1, DSTYK, DUSP1, DUSP10, DUSP16, DUSP3, DUSP7, DYNC1I2, E2F1, E2F2, E2F3, EAF2, ECE2, ECH1, ECSIT, EFCAB7, EFEMP2, EGF, EGFL7, EI24, EIF2AK1, EIF2B1, EIF3J, EIF4B, EIF4E, EIF4E2, EIF4EBP1, EIF4G1, EIF4G2, EIF5, ELF4, ELK1, ELK4, ELOB, ELOVL1, ELOVL2, EMILIN1, ENY2, EP300, EPAS1, EPO, ERBB2, ERF, ERG28, ERMP1, ERP44, ESRRA, ETS1, ETV3, ETV5, EWSR1, EXD3, EXOC6, EXOC7, EXOSC2, EZR, FAAP20, FADD, FAM111A, FAM114A1, FAM120B, FAM168A, FAM178B, FAM227A, FAM91A1, FANCE, FASN, FBXO22, FBXO24, FBXO44, FBXW7, FCHO1, FDXR, FES, FGF2, FGFR1, FGFR1OP2, FGFR2, FGFR3, FGFR4, FIG4, FKBP15, FKBP1B, FKBP2, FKBP5, FKBP8, FLNA, FLNB, FLNC, FLOT1, FLOT2, FLT1, FLT3, FMNL1, FN1, FOS, FOSB, FOSL1, FOSL2, FOXO1, FOXO3, FOXO4, FOXP1, FOXRED1, FTH1, FUZ, FYN, FYTTD1, FZD1, FZD5, FZR1, G6PC3, GAB1, GAB2, GAB3, GABPA, GADD45A, GADD45B, GADD45G, GATA4, GATA6, GATC, GBA2, GCH1, GCNT2, GEMIN7, GEN1, GET4, GFER, GFI1B, GGACT, GJC1, GKAP1, GLG1, GLIPR2, GLRX, GLUL, GMPR, GNA12, GNAI2, GNG12, GNL2, GNL3, GNPTG, GOLGA2, GOLPH3, GORASP1, GPD1L, GPD2, GPR161, GPSM1, GRAMD4, GRB10, GRB2, GRIN2D, GRK2, GRK3, GSE1, GSK3B, GSTP1, GTF2A1, GTF2E2, GUK1, GYS1, H2AC12, HACD2, HBZ, HCFC2, HDAC1, HDAC7, HDGF, HDGFL3, HECA, HES1, HHEX, HIC2, HIF1A, HIPK2, HIVEP3, HK1, HK2, HMGB2, HMGB3, HOXA11, HOXB6, HOXB9, HOXC10, HOXC13, HPCAL1, HPF1, HRAS, HSF2, HSP90AA1, HSP90AB1, HSP90B1, HSPA12B, HSPA13, HSPA1B, HSPA1L, HSPA4L, HSPA8, HSPB1, HSPD1, HTATSF1, HUWE1, HYCC2, ID1, ID2, ID3, IDH3G, IFITM1, IFNGR2, IFTAP, IGF1R, IGF2BP1, IGF2BP3, IGFBP4, IGSF1, IK, IKBKB, IKBKG, IKZF2, IKZF3, IL18R1, IL1R1, ILK, IMMP1L, IMP4, IMPDH2, INO80D, INPP5D, INPP5K, INPPL1, INSIG1, INSR, IQCH, IRF1, IRS1, IRS2, ISCA1, ITFG1, ITGAV, ITGB1BP1, ITGB3BP, ITPA, IVNS1ABP, JADE1, JMJD1C, JMJD7-PLA2G4B, JUN, JUNB, JUND, JUP, KCNE3, KCNJ15, KCNQ1, KCTD21, KDM1B, KDM2A, KDM2B, KDM4B, KDM6A, KHDC4, KHK, KIAA0040, KIAA1191, KIAA1958, KIF13A, KIF18A, KIF20A, KIF4A, KISS1R, KIT, KLF1, KLF10, KLF11, KLF13, KLF15, KLF16, KLHL21, KLHL7, KRAS, KRI1, KRT8, L2HGDH, L3MBTL2, L3MBTL3, LAMTOR2, LAMTOR3, LANCL2, LARP1B, LARP4B, LASP1, LCK, LDB1, LDHA, LEF1, LGALS8, LIG4, LIN54, LIN9, LITAF, LMF2, LMO7, LPAR5, LPGAT1, LRIF1, LRIG2, LRP11, LRP12, LRRC28, LSM1, LSM7, LTK, LYL1, LYN, LYPLA1, LYRM4, LYSMD1, MACROD1, MACROD2, MAD2L2, MAML2, MAML3, MAP1LC3B, MAP2K1, MAP2K2, MAP2K3, MAP2K4, MAP2K5, MAP2K6, MAP2K7, MAP3K1, MAP3K11, MAP3K12, MAP3K13, MAP3K14, MAP3K2, MAP3K3, MAP3K4, MAP3K5, MAP3K6, MAP3K7, MAP3K8, MAP4K1, MAP4K2, MAP4K3, MAP4K4, MAP4K5, MAPK1, MAPK11, MAPK12, MAPK13, MAPK14, MAPK3, MAPK7, MAPK8, MAPK8IP2, MAPK8IP3, MAPK9, MAPKAPK2, MAPKAPK3, MAPKAPK5, MAPRE2, MAPT, MARK3, MARS2, MAST2, MAST4, MATR3, MAVS, MAX, MBNL3, MCM2, MCPH1, MCUB, MDH1, MDH2, MDK, MDM2, MDM4, ME1, MECOM, MED14, MED19, MED22, MED26, MED29, MEF2C, MEIS1, MEIS2, METTL23, MFSD12, MGAT2, MIB2, MIDN, MIER3, MITF, MIX23, MKLN1, MKNK1, MKNK2, MLLT6, MNX1, MOB4, MORN2, MPHOSPH10, MRAS, MROH6, MRPS12, MRPS18C, MRPS27, MRS2, MRTFB, MSH5, MSN, MST1, MSTO1, MTDH, MTHFD2, MTHFS, MTOR, MTREX, MTRR, MUC4, MUTYH, MYB, MYC, MYCL, MYH6, MYH7B, MYO1C, MYO9A, NAA16, NAA35, NAB2, NABP1, NASP, NATD1, NAXD, NCAM2, NCAPG2, NCK1, NCKAP5L, NCOA3, NCOA6, NDUFAF7, NDUFS7, NEXN, NF1, NFASC, NFATC1, NFATC3, NFIA, NFKB1, NFKB2, NFKBIA, NFKBIB, NFYB, NHERF1, NHLRC3, NHLRC4, NIBAN1, NIPA1, NKX3-1, NLK, NLRP1, NME1, NOL4L, NPLOC4, NSD1, NSD3, NSMF, NSUN4, NTHL1, NTPCR, NTRK1, NUDT18, NUDT22, OCIAD1, ODF2, OGA, OGFOD2, ORMDL3, OSBPL11, OTUD1, OXR1, P2RY11, PAAF1, PAK1, PAK2, PARK7, PARP1, PASK, PATL2, PAX6, PCK2, PCSK7, PDE3B, PDE8A, PDGFRA, PDGFRB, PDIK1L, PDK1, PDLIM7, PDPK1, PDXDC1, PEG10, PEX14, PEX7, PFKFB2, PGLYRP4, PGM2L1, PHF6, PHIP, PHKA1, PHKA2, PHKB, PHKG1, PHKG2, PIGV, PIH1D2, PIK3CA, PIK3CB, PIK3CD, PIK3CG, PIK3R1, PIK3R3, PIM1, PIM2, PIM3, PITX1, PJA1, PKDCC, PKLR, PKN2, PLA2G4C, PLCG1, PLCG2, PLEKHG4, PLK1, PLOD1, PLRG1, PML, POGZ, POLE, POLR2H, POMT2, POPDC1, POU3F2, POU5F2, PPARD, PPHLN1, PPM1A, PPM1B, PPM1M, PPP1CA, PPP1CB, PPP1CC, PPP1R3B, PPP1R3C, PPP1R3D, PPP1R3E, PPP1R3F, PPP3CA, PPP3CB, PPP3CC, PPP3R1, PPP5C, PRDM1, PRDM6, PRELID1, PREPL, PRIMPOL, PRKAA1, PRKAB1, PRKAB2, PRKACA, PRKACB, PRKAG1, PRKAG2, PRKAR1A, PRKAR1B, PRKAR2A, PRKAR2B, PRKCA, PRKCB, PRKCI, PRNP, PROX1, PRPS2, PRR14, PRSS8, PRTFDC1, PSMA1, PSME1, PTEN, PTK2, PTK2B, PTMA, PTMS, PTOV1, PTP4A2, PTP4A3, PTPA, PTPMT1, PTPN1, PTPN11, PTPN12, PTPN18, PTPN23, PTPN6, PTPN7, PTPN9, PTPRA, PTPRF, PTPRJ, PTTG1, PUM1, PUM2, PURA, PUS1, PVR, PXMP2, PXN, PYCR2, PYGB, PYGL, QPCTL, R3HDM1, RAB11A, RAB11FIP3, RAB38, RAB40B, RAB40C, RABAC1, RAC1, RAC2, RAC3, RAD23B, RAD51, RAD54L, RAD9A, RAF1, RAG1, RALGDS, RANBP1, RAP1A, RAP1B, RAPGEF1, RAPGEF2, RAPGEF6, RARA, RARG, RASA1, RASA2, RASA3, RASGRP1, RASGRP4, RASSF5, RB1, RBBP4, RBFOX2, RBM25, RBX1, RC3H2, RCOR1, RDH10, REEP3, RELA, RELB, RELT, RERE, REST, REV1, RFESD, RFX1, RFXANK, RGS14, RGS19, RGS2, RGS6, RHEB, RHOC, RHOQ, RICTOR, RIPOR1, RIPOR2, RIPOR3, RNF11, RNF113A, RNF123, RNF14, RNF145, RNF166, RNMT, ROR2, RPA1, RPA2, RPL14, RPN2, RPS6, RPS6KA1, RPS6KA3, RPS6KA4, RPS6KA5, RPS6KB1, RPS6KB2, RPTOR, RRAS, RRAS2, RREB1, RRM2, RRN3, RUNX1, RXRA, RYBP, S1PR1, S1PR3, SACK1A, SALL2, SAMD4B, SART3, SAT2, SBF1, SCFD1, SDC2, SDC3, SDC4, SDHA, SDSL, SEC24C, SEMA3B, SENP8, SERTAD2, SERTAD3, SFMBT1, SGK1, SGPP1, SGSM2, SGTB, SH2D3C, SH3BP2, SH3BP5, SHC1, SHC2, SHLD2, SHOC2, SIAH1, SIGIRR, SIX4, SKIC8, SLC12A4, SLC12A6, SLC16A1, SLC16A3, SLC16A5, SLC1A5, SLC25A1, SLC25A10, SLC25A37, SLC26A11, SLC27A3, SLC29A1, SLC2A3, SLC2A4, SLC2A8, SLC30A6, SLC35D2, SLC35E1, SLC35G2, SLC38A2, SLC38A5, SLC38A6, SLC39A1, SLC39A4, SLC39A8, SLC43A2, SLC47A1, SLC4A1, SLC4A7, SLC5A3, SLC6A14, SLC6A6, SLC6A9, SLC7A1, SLC7A3, SLCO4A1, SLTM, SLX9, SMAD4, SMAD6, SMAD7, SMARCA2, SMARCA4, SMARCA5, SMARCAD1, SMARCD3, SMIM10, SMYD5, SNX10, SOCS2, SOCS3, SOCS4, SOCS5, SOCS6, SOCS7, SORBS1, SOS1, SOS2, SP1, SP110, SP6, SPATA7, SPDYA, SPG7, SPHK2, SPI1, SPINT1, SPN, SPOCD1, SPRED1, SPRED2, SPRY2, SPTA1, SPTAN1, SRCAP, SREBF1, SREK1, SRF, SRPK2, SRRD, SRRM1, SSH2, STAG1, STAT1, STAT3, STAT5A, STAT5B, STIL, STK25, STK3, STK38L, STK4, STMN1, STON2, STXBP1, STXBP3, SUMF1, SUPT5H, SURF2, SYMPK, SYP, SYT1, TAB1, TAB2, TAB3, TAF13, TAOK1, TAOK2, TAOK3, TAX1BP1, TBC1D1, TBC1D14, TCAIM, TCF3, TCF7, TCF7L2, TCFL5, TCP11L1, TEAD3, TENT4A, TENT4B, TERF1, TERF2, TERT, TET2, TFAP2A, TFAP2C, TFB2M, TFRC, TGFB1, TGFBR1, TGFBRAP1, TGIF2, THRB, TIGAR, TIGD7, TIMM44, TINAGL1, TIRAP, TLK2, TLN1, TLN2, TLX1, TM2D3, TMBIM1, TMEM131L, TMEM132A, TMEM177, TMEM263, TMEM50A, TMEM63B, TMEM8B, TMTC3, TNFRSF1A, TNIP2, TNKS2, TOMM22, TOMM7, TOR3A, TP53, TP53I3, TP73, TPI1, TPTE, TRAF2, TRAF5, TRAF6, TRAPPC4, TRIM11, TRIM28, TRIM33, TRIM56, TRIM58, TRIM66, TRIP10, TRMT112, TSC1, TSC2, TSPAN4, TSPAN6, TTC32, TXLNG, UBA1, UBA2, UBA6, UBA7, UBALD2, UBASH3A, UBASH3B, UBC, UBE2A, UBE2D4, UBE2Q1, UBE2V2, UBXN1, UCK2, UNC50, URGCP, USP38, USP45, UTP15, UTP18, VAV1, VEGFB, VGLL4, VOPP1, VPS9D1, VRK1, WBP4, WDR43, WDTC1, WNK3, WRAP73, WT1, XIAP, XPC, XPR1, XRCC4, YIF1B, YTHDC1, YWHAQ, YY1AP1, ZBTB1, ZBTB10, ZBTB25, ZBTB3, ZBTB7A, ZBTB7B, ZC3HAV1, ZC3HAV1L, ZCRB1, ZDHHC13, ZDHHC21, ZEB1, ZEB2, ZFAND4, ZFP90, ZFPL1, ZFPM2, ZFTRAF1, ZFX, ZMAT5, ZMIZ1, ZMYM2, ZMYM3, ZNF124, ZNF148, ZNF212, ZNF266, ZNF267, ZNF316, ZNF335, ZNF394, ZNF395, ZNF41, ZNF493, ZNF516, ZNF547, ZNF571, ZNF592, ZNF620, ZNF646, ZNF652, ZNF654, ZNF711, ZNF75A, ZNF787, ZNF821, ZNF865, ZNRD2, ZSCAN32, ZYX

Column: NIHMS929905-supplement-Table_7.csv--Gene_activation_tau
Caption: significant and reproducible directional and non-directional interactions determined by the orthogonal screen (Fig. 3h; **Supplemental Table 7**)  Extended Table 7Reproducible gene:gene combinations that passed the filter criteria and that were used to construct the genetic interaction network in Figure 3h are shown
Genes (39): AXL, BBX, CASZ1, CCND3, CHKA, CSF1R, EIF4G2, EP300, ETS1, FLT3, GAB2, GADD45G, GATA4, GNAI2, HDAC7, HMGB2, JUN, LCK, MAP2K6, MSN, MYC, NF1, NOL4L, NSD1, PIM2, PIM3, PTPN9, REST, SLC31A1, SLC6A14, SLC7A3, SPRED2, STAT5B, TFAP2A, TGIF2, TP73, WT1, ZC3HAV1, ZNF592

Column: NIHMS929905-supplement-Table_7.csv--Gene_knockout_tau
Genes (38): ARID1A, ARRDC3, ATF4, BAZ2A, BCL2L1, CBL, CDKN1B, CPSF2, EIF4G2, EP300, GAB2, KLF16, MAP3K4, MAP4K5, MYB, NF1, PHIP, PIM2, POLE, PRELID1, PTPN1, PTPN9, RANBP1, RASA2, SEPTIN9, SLC4A7, SLTM, SOS1, SPRED2, TENT4A, TMEM131L, TRIM11, TRIM28, UBA1, UBASH3B, WDR43, ZC3HAV1, ZNF592
